Paper: PMC6739105 (part 20 of 20)
Gene lists read by software from the paper's tables and supplementary files (Rummagene). Names were converted to human gene symbols, whatever the organism studied; row order is not kept.

Column: aau4139_Table_S1.xlsx-Sheet1-Unnamed_60
Caption: Table S1
Genes (250): ABCB10, ABHD6, ADORA1, AJM1, AKAP5, AKT1, ANKRD40, ANO4, ANTXR1, APBB2, ARHGAP26, ARHGEF12, ASPHD1, ATF7, ATR, AZIN1, BRI3BP, BRK1, C14orf119, C19orf81, C2orf69, CA13, CCDC30, CCDC66, CCND1, CD302, CD55, CDK19, CDK5R1, CENATAC, CEP120, CHAF1B, CHD3, CHID1, CHM, CHTF8, CMIP, CMYA5, CNOT7, CPNE2, CSRNP1, CTDSP2, CYC1, DDX10, DIXDC1, DNAH14, DOCK5, EIF2S1, ELFN2, ENC1, ENHO, ENSA, ERVK3-1, EXOC6B, FAM161A, FAM162B, FANCM, FASTK, FIS1, G3BP1, GABRB3, GCNT4, GPR153, GPR85, GRK2, GRM5, GSPT2, GXYLT1, H2BC21, HDAC3, HDGFL3, HDX, HELZ, HNRNPA0, HNRNPF, HS2ST1, HTR1F, ICE1, IFT140, IFT172, IMPDH2, INSYN2A, IPO7, JCAD, JRKL, KCNF1, KCNJ9, KCNK12, KIF19, KLF10, KLHL11, KLHL15, L3MBTL1, LARP1, LARP4, LCOR, LIN28B, LRRC4B, LRRC53, LRRC58, MAGEF1, MAGOH, MANF, MAPK8IP1, MFHAS1, MGAT5, MPHOSPH8, MRPS18B, MRPS22, MYO5A, MYT1, NDUFAF2, NFIA, NICOL1, NOCT, NPTX1, NPY1R, NR3C2, NRSN1, NUDT19, NXF1, NXPH3, OTOS, OTULIN, PACS2, PDE2A, PHF8, PLEKHM3, PMPCA, POLR2D, POLR2K, PPP3R1, PRKACB, PRKCI, PRKD1, PRRC1, PSMC3, PSMD2, PUF60, RAB8A, RAD23A, RAP1GDS1, RBFOX3, RBM33, RBP4, RESF1, RFNG, RFX7, RGS6, RHOBTB3, RMND5A, RNASEH1, RNF145, RNF41, RNPC3, RORB, RPL15, RPL36A, RPL41, RPRD1A, RSL1D1, SCAND3, SERTAD1, SERTAD2, SETD2, SHANK2, SIN3A, SIPA1L1, SKP2, SLC27A4, SLC6A8, SMAD4, SMIM10L2A, SON, SPRY4, SPTSSB, SQSTM1, SREK1IP1, SSBP3, SSRP1, SUN1, SUPT4H1, SUPT6H, SUPT7L, SVOP, SYT15, TAFA1, TASOR, TBC1D8, TBK1, TCF4, TGFBRAP1, TIGD2, TIPE1, TM4SF1, TMCC1, TMEM121B, TMEM151B, TMEM237, TMPPE, TNKS, TOMM70, TOR1AIP2, TOX, TPM3, TRAF6, TRAF7, TRAPPC6B, TSR1, TUG1, UBE2E1, UBE2L3, UBQLN2, VPS72, VSIG4, VSTM2A, WNK2, XRCC6, ZBTB2, ZBTB33, ZBTB35, ZBTB43, ZBTB6, ZC3H11D, ZCCHC18, ZHX3, ZNF121, ZNF143, ZNF226, ZNF250, ZNF254, ZNF350, ZNF354A, ZNF41, ZNF441, ZNF442, ZNF483, ZNF570, ZNF585A, ZNF624, ZNF665, ZNF700, ZNF717, ZNF766, ZNF778, ZNF782, ZNF799, ZNF805, ZNF808, ZNF81

Column: aau4139_Table_S1.xlsx-Sheet1-Unnamed_62
Caption: Table S1
Genes (234): ANK3, ANKRD28, ANKRD40, ANKRD46, ANKRD49, ARHGAP19, ATG13, ATG3, ATP5MF, ATP6V1G2, ATXN1L, ATXN7L3B, BMPR2, BPTF, BTBD6, C1S, C3orf38, CARNMT1, CCDC50, CD47, CDK19, CDK5, CDKL2, CEP120, CFAP36, CLGN, COL26A1, COL5A2, COPB2, CSNK1D, CXXC5, DACT3, DCLK3, DCP2, DENND5B, DIRAS3, DLL1, DRAP1, ECSCR, EID1, EIF1AD, EIF3H, EIF4A1, EIF4A2, EIF4EBP2, EIF4ENIF1, ELOVL7, ELP6, EP400, EVI5L, FAM133B, FAM229B, FAM3C, FEM1C, FGD6, FIBP, FIS1, G3BP1, GABRB1, GKAP1, GNG3, GRM7, GTF2A1, GUCD1, GULP1, GYG1, H4C3, HAPSTR1, HDGFL2, HELZ, HINFP, HMGB1, HNRNPH1, HNRNPUL2, HSPA4L, HSPA9, HYCC2, ING5, JMJD1C, KCNIP4, KCTD2, KLHL14, KLHL28, KLHL7, KRCC1, LARP6, LCOR, LMTK2, LRRTM3, MAP3K2, MARCHF4, MATCAP1, MBD5, MED19, MFHAS1, MGA, MGAT5B, MIGA1, MOSMO, MPPED1, MRPS17, MTA1, MYO5A, MYORG, MYT1L, NAP1L3, NCOR2, NF1, NHLRC2, NHP2, NICOL1, NOC3L, NOSIP, NR2F1, NTAN1, OGA, OTUB1, PACS2, PCYOX1L, PDE12, PEG10, PER1, PIP5K1C, PLCB3, PLCG1, POP7, PPARGC1B, PPM1D, PPP1CB, PRKCI, PRRC2A, PSMD12, PTCHD4, PTGDR2, QDPR, R3HCC1L, RAB6A, RAPH1, RARA, RAVER1, RELL1, RESF1, RGMA, RGS7BP, RNF139, RNF175, RORB, RPL14, RPL38, RPS14, S100A16, SERPINB8, SETD2, SETD7, SHISA7, SLC39A13, SLC60A1, SLC60A2, SMC5, SMIM18, SPPL3, STOX2, SYNPO, SYNPO2, TATDN2, TBC1D2B, TBC1D31, TBK1, TCEAL1, TCF4, TEF, TET2, TGOLN2, THAP12, TIAM1, TIMM17A, TMEM108, TMEM145, TMEM232, TOMM70, TRAM1L1, TRAPPC5, TSC22D3, TSHZ2, TSSC4, TUBB, UACA, UBAP1, UBE4A, UBQLN1, UGP2, UPP1, USF3, USP38, USP49, UTP14A, UVRAG, VAT1L, VDAC2, VLDLR, VPS52, YTHDF2, ZBED6, ZBTB18, ZBTB34, ZBTB40, ZBTB44, ZBTB7B, ZFC3H1, ZFP91, ZHX3, ZMAT4, ZNF10, ZNF136, ZNF3, ZNF318, ZNF329, ZNF33A, ZNF385D, ZNF398, ZNF433, ZNF462, ZNF48, ZNF565, ZNF569, ZNF624, ZNF627, ZNF664, ZNF700, ZNF717, ZNF772, ZNF823, ZNF84, ZNF875

Column: aau4139_Table_S1.xlsx-Sheet1-Unnamed_64
Caption: Table S1
Genes (206): ABRAXAS2, ACTR2, ADARB1, AIFM3, AKAP6, ANGEL2, APIP, ARC, ARID2, ARK2N, ASAP2, ASMTL, ASXL1, ATCAY, ATG13, ATP5F1C, ATP6V1G2, ATR, BMPR2, BRMS1, C1orf115, C6orf47, CAMK4, CARTPT, CCDC112, CCDC9B, CDH8, CIBAR1, CMTM4, CMTR2, CNGB3, CPNE5, CTR9, CUL4B, CUX1, CWC27, CYB5R2, DAXX, DCUN1D2, DENND4A, DENND5A, DRG1, DZIP1, EEF2, EIF2A, EIF4ENIF1, ELK4, ELOVL6, ENDOV, EPB41, ESYT3, F8, FAF1, FAM131B, FAM133B, FANCB, FBXO25, FBXO41, FMN1, G3BP1, GDAP2, GEN1, GNL3, GOLGB1, GPR107, GPR173, GTF2E2, GTF3C6, H1-10, HARS1, HECTD4, HMGN2, HSD17B11, IGF2R, INTS8, IPMK, IQGAP3, IST1, JAM3, KANTR, KAT6B, KATNBL1, KCNJ10, KIAA1143, KIAA1958, KIRREL1, KLHDC8B, KLHL21, KRT10, KSR2, L3MBTL4, LDB1, LMBR1L, LMBRD2, MAML2, MCRIP1, METTL17, MEX3C, MICAL2, MLLT11, MMP14, MORF4L1, MOV10, MRFAP1L1, MRPL47, MRPS16, MRPS6, MSL2, MSRA, MTSS1, MVB12B, MYT1L, NAP1L3, NCAM2, NDUFS2, NEMF, NEUROD6, NFIA, NKAPL, NMT2, NOCT, NOTCH1, NR2F1, NSD1, NUP98, OGA, OST4, PAK2, PAQR4, PCDHAC2, PLCH2, PNRC2, POLR2A, PPM1K, PRNP, PSMD12, PTP4A2, PTTG1IP, PURB, QRICH1, RAB11FIP1, RAB26, RAD23A, RHOBTB3, RND1, RNF145, RNF150, RORB, RPL14, RSL1D1, RSRC1, SAMD5, SATB1, SCAF11, SF3A3, SFT2D1, SLC35F1, SLC37A3, SLC6A17, SLC9B2, SP1, SPATA2, SPTSSB, SPTY2D1, SREK1IP1, SRSF2, SUZ12, TAFA2, TET3, TMED10, TMEM121B, TMEM167B, TMEM183A, TMEM201, TRIM69, TRMT61A, TTC1, UBQLN2, UBXN1, UNC119B, USP54, UTRN, WNK3, WRNIP1, YWHAZ, ZBTB39, ZBTB5, ZFAND3, ZNF24, ZNF322, ZNF329, ZNF358, ZNF398, ZNF420, ZNF43, ZNF44, ZNF440, ZNF441, ZNF460, ZNF540, ZNF543, ZNF562, ZNF585A, ZNF655, ZNF721, ZNF845

Column: aau4139_Table_S1.xlsx-Sheet1-Unnamed_66
Caption: Table S1
Genes (192): ACOT11, ADARB1, ADCY9, AFF1, AIFM3, AKIP1, AMZ2, ANKRD46, ANXA6, AP3M1, ATG4C, ATOH8, ATP6V1G2, ATR, BABAM2, BACE1, BICD2, BPTF, C3orf70, CACNB2, CALB2, CCDC50, CCT5, CDK12, CDK5R2, CELF3, CFAP44, CFL1, CHD3, CHD7, CHD9, CHST1, CLK2, CMTM4, CMYA5, CNTROB, COL26A1, CPNE1, CRACDL, CXADR, DAZAP2, DBX2, DDI2, DNAJB4, DNAJB5, DYNC1H1, DYNC2LI1, ECI1, EDC3, EFCAB14, ELAVL3, ENHO, FAM228B, FAN1, FANCM, FOXG1, FOXK1, FOXO4, FUNDC2, GABRD, GET3, GNL1, GOLGA2, GPR162, GYG1, HS6ST3, HSPA13, HSPA4L, IGF2R, ING1, INTS3, KBTBD2, KCNA6, KCNMB2, KCTD12, KIF13A, KLHL9, LEMD2, LIN7A, LTBP3, LTN1, MAPT, MARCHF8, MARCKSL1, MED12L, MID1IP1, MIDEAS, MPV17L, MRTFB, MYADM, MYL6B, NCKIPSD, NCOA6, NCR3LG1, NUDT6, PCLO, PCSK1, PDE1C, PDP1, PGAP1, PHF6, PHF8, PIGA, PITPNB, PLSCR1, PNRC1, POLR2M, PPP1CC, PPP1R15B, PRCC, PRICKLE2, PRKX, PRMT2, PRPF8, PRTG, PSIP1, PTGR3, RALGDS, RGS7BP, RHOT2, RIMOC1, RNASEH1, RNF217, RORB, RPRD2, RSL24D1, SERTAD2, SETBP1, SLC24A3, SLC30A5, SLC33A2, SLC9A6, SLFN5, SP1, SPEF2, TAF1D, TANGO2, TASOR, TCEAL8, TCF4, TMED4, TMEM178B, TMEM203, TMEM39A, TMEM70, TMEM9B, TMPPE, TPP1, TRIM33, TRIM36, TSC22D3, TSHZ1, TSPAN18, U2SURP, UBAP1, VAMP2, VOPP1, VPS13A, VPS72, WDR48, WDR73, XRCC6, YTHDF2, ZBTB34, ZBTB43, ZC3H18, ZDBF2, ZDHHC5, ZHX1, ZMAT1, ZNF121, ZNF253, ZNF26, ZNF329, ZNF35, ZNF385A, ZNF418, ZNF420, ZNF433, ZNF441, ZNF442, ZNF483, ZNF507, ZNF512B, ZNF583, ZNF584, ZNF594, ZNF721, ZNF724, ZNF845, ZNF879, ZNF92

Column: aau4139_Table_S1.xlsx-Sheet1-Unnamed_68
Caption: Table S1
Genes (177): ADAMTS3, ALDH1A1, AMER2, ANKRD11, AP2M1, AP3S1, ATG7, ATL3, ATXN7L3B, BCL2, BMI1, BSN, BTBD8, C2CD3, CASKIN2, CCDC178, CD2AP, CEP43, CFAP70, CFAP97, CHID1, CIAO2B, CITED2, CLEC2L, COA5, COPS2, CREBRF, CSMD1, CUX1, DACT3, DHX36, DNAJB4, DUSP7, EEIG1, EGF, ELAVL4, EML6, EWSR1, FAF1, FAM219A, FAM228B, GALNT1, GATAD2B, GPSM1, GRB2, GRM7, GTF3C2, HDAC2, HDIP1, HIPK1, HK2, HLA-DMB, HMGB1, HMGB2, HNRNPK, IGF2R, IL1RAPL2, INAFM2, IP6K1, KCNB1, KCNMA1, KCTD6, KLF13, KLHL9, KNDC1, LATS2, LCOR, LMTK2, MACIR, MARCHF9, MBD5, MBP, MCC, MECP2, MID1IP1, MMS19, MOB1B, MPHOSPH8, MZT1, NDUFAF3, NEK7, NHLRC3, NKIRAS1, NOLC1, NRBP1, NUDCD2, OGA, PABIR1, PACS1, PCBP2, PCDH9, PCGF6, PCMTD2, PDP1, PFDN6, PGBD2, PGRMC2, PIP4K2C, PLSCR1, PNMA3, PNRC2, POLR3D, POMGNT2, PPP3R1, PRELID1, PRPF8, PSMC3, PTGR3, PXK, RASGEF1A, RBMXL1, RGS10, RILPL1, RMND5A, RNF168, RNF187, RNF41, RPL26, RPL35A, RPRML, RPS3A, RRM1, RTL1, RTN2, SETD2, SKIDA1, SLC12A8, SLC35G2, SLC3A2, SLC43A2, SLC5A3, SPRED2, SPTSSB, SRSF2, TAF13, TAF7, TAOK1, TAOK2, TASOR, TATDN2, THEMIS, TIPARP, TMEM123, TNKS, TRIM27, TSC1, TSC22D4, TSPYL2, UBA3, UBE2H, VPS39, WIPF2, XRCC6, ZBTB34, ZBTB38, ZBTB41, ZBTB7B, ZC3H6, ZNF10, ZNF292, ZNF35, ZNF365, ZNF395, ZNF431, ZNF432, ZNF44, ZNF540, ZNF555, ZNF571, ZNF587B, ZNF613, ZNF624, ZNF627, ZNF675, ZNF700, ZNF768, ZNF778

Column: aau4139_Table_S1.xlsx-Sheet1-Unnamed_70
Caption: Table S1
Genes (166): ABCG4, ACAD8, AIFM3, ALDH1A1, ANKRD13B, ANKS1B, APBB2, ARMCX6, ATG7, ATL1, ATXN2, BACH1, BEX3, BLOC1S4, BMERB1, C14orf132, C1QTNF4, C2orf69, C8orf34, CCDC85C, CCNL2, CD2AP, CDK5R1, CDYL, CEP95, CLSTN1, CNBP, COA3, CPSF2, CRTAP, CSRNP3, DCP2, DCTN1, DGCR6L, DZIP3, EDIL3, EME2, ENTPD6, EPS8, ETV5, FAM217B, FARSA, FLYWCH2, GABARAPL1, GPATCH8, GPR22, GPX1, GRM5, H2AC6, HMGB2, HR, JCAD, KCNQ5, KCTD13, KDM2A, KIAA2012, LARP6, LIMS1, LRBA, LRRC8B, LRRC8D, MAOA, MAPK4, MARS2, MED12, MEX3B, MFF, MMADHC, MROH1, MSL1, MYORG, NELL2, NPTX1, NRIP1, NUS1, OGA, OXR1, P2RY12, PANK4, PCBP2, PET100, PGAP3, PJA2, PLCD1, PLCH2, POLE3, PPIB, PPP2R2A, PPP4R2, PRKDC, PSMC3, PSMD12, PSMD2, RADIL, RMND5A, RNF169, RNF34, RPRD2, RUNDC1, SALL2, SAMTOR, SEC11C, SENP5, SEPTIN8, SETD2, SH2D5, SLC24A3, SLC25A29, SLC35F1, SLC35G2, SMAD1, SMAD4, SMG8, SMIM13, SND1, SNX2, SOCS6, SP1, SRSF10, SULT1C4, TAFA2, TBKBP1, TCTN1, TEF, TERF2IP, THYN1, TMEM141, TMEM167A, TOMM20, TPP1, TRAPPC11, TRUB2, TSC22D4, TSHZ1, UBR1, UQCR10, USP7, VAMP2, VKORC1L1, VMA21, VSTM2B, VWC2L, WDR26, WIPF2, XRCC6, ZBED6, ZBTB7B, ZC3H6, ZFP14, ZFYVE9, ZKSCAN5, ZNF136, ZNF30, ZNF318, ZNF398, ZNF442, ZNF544, ZNF592, ZNF607, ZNF623, ZNF627, ZNF689, ZNF736, ZNF768, ZNF773, ZNF829

Column: aau4139_Table_S1.xlsx-Sheet1-Unnamed_72
Caption: Table S1
Genes (154): ALDH4A1, AP3M1, ARHGEF12, ARL4D, ATOH8, ATP5PO, ATXN1L, BEGAIN, BRD10, BRMS1, CC2D1B, CCDC71L, CCSAP, CDH2, CIPC, CLTC, CNBP, CNTNAP2, CORO6, CPLX1, CRK, CRPPA, CTNNB1, CUEDC1, CUX1, DAB1, DHTKD1, DHX36, EEF1A1, EIF3K, EIF4A1, EMC10, ENSA, FAM120C, FAM168B, FAT3, FBXO16, FCHO2, FNDC5, FRRS1L, GABPA, GABRA5, GDAP2, GDI1, GRK2, GSTA4, GTF2E2, GTPBP6, H1-2, H2BC21, H2BC4, HMGN2, HSPA14, HUNK, JCAD, KCNJ12, KCNQ5, KCTD2, KLF13, KMT2D, LARP6, LDB2, LRIG2, MBD4, MORF4L1, MOSMO, MSANTD4, NDUFS5, NEU1, NFS1, NIFK, NOL8, ORAI2, OSCP1, OST4, PEA15, PI4K2A, PLSCR1, PNMA8B, PPM1D, PRR5, PRRT2, PSMD1, PSMD4, RACGAP1, RBFOX3, RCC1, RFTN2, RNPS1, RORB, RPL39, RSL1D1, S100A6, S1PR5, SDC3, SEPTIN5, SETD5, SEZ6L2, SLC20A2, SLC35G2, SLITRK2, SPTY2D1, TAF5, TCEAL3, TMEM167B, TMEM170B, TMEM178B, TMEM198, TMEM250, TMEM63C, TMEM94, TOMM20, TOX, TPPP, TRAPPC9, TRIM33, TRRAP, TSHZ1, TSN, TSPYL2, TTC7B, UBXN7, UCK1, UNC13B, URM1, USP47, WDFY3, ZBED5, ZBTB20, ZBTB22, ZBTB40, ZBTB44, ZMAT1, ZNF135, ZNF143, ZNF197, ZNF256, ZNF26, ZNF3, ZNF333, ZNF398, ZNF420, ZNF469, ZNF471, ZNF486, ZNF562, ZNF569, ZNF584, ZNF611, ZNF624, ZNF704, ZNF780A, ZNF805, ZNF844

Column: aau4139_Table_S1.xlsx-Sheet1-Unnamed_74
Caption: Table S1
Genes (137): ABCA1, AFF1, AIFM3, ANKRD13D, ANKRD40, ANXA6, AP1S2, APBB2, ARFGAP3, ARL5B, ARL6IP1, ASB7, ATXN7L3B, BMPR2, BRINP3, BTBD6, C20orf96, CASP3, CCDC117, CD2BP2, CDK12, CDS1, COA4, COX5A, CXXC5, DCHS1, DCTN5, DDI2, DHX16, EFCAB14, FANCB, FNDC5, FRS2, FYB2, GAS2L1, GBA1, GNG7, HOPX, HSP90B1, INTU, IRF2BP2, JMJD1C, KCNA2, KRABD4, LARP6, LOXHD1, LZTFL1, MACO1, MAGI2, MAP3K10, MCTP1, MECP2, MED21, MIB2, MICAL3, MIER3, MOB1B, MRPL1, MSANTD4, MYO18A, NBR1, NDRG2, NDUFAF6, NHLRC2, OGA, PEX26, PFDN6, PLAAT3, PLPP3, PPIA, PPID, PPP4R2, PPTC7, PSMB4, PSMC2, PTCHD4, PTDSS1, RAF1, RBMS1, RHOB, RNF5, RPA2, RPS19BP1, RTL5, SERTAD2, SF1, SGPL1, SLC9A9, SNRK, SOX1, SP1, SP3, SPRY4, SYNPO, TAFA2, TANC2, TAPT1, TBK1, TCAF1, TCEA2, TCEAL1, TET2, TMEM145, TMEM170A, TMEM203, TMEM208, TOPORS, TOX, TRAF6, TRAPPC2, TSN, UBQLN2, UQCR10, VKORC1L1, VSTM2A, ZBED8, ZBTB10, ZBTB6, ZBTB7A, ZFP36L1, ZMAT2, ZNF134, ZNF180, ZNF24, ZNF383, ZNF398, ZNF420, ZNF512, ZNF518A, ZNF555, ZNF566, ZNF568, ZNF609, ZNF675, ZNF708, ZNF736, ZNF84

Column: aau4139_Table_S1.xlsx-Sheet1-Unnamed_76
Caption: Table S1
Genes (126): ABCA5, ADGRA1, AP3S1, APOD, ARL6IP1, ARNT2, ATG7, ATP5PF, BET1L, BMI1, CACNA1E, CBS, CCNL2, CETN2, CHRNA7, CLASP2, CLTB, CMTM5, CNKSR2, CREG2, CSNK1G1, CTXN3, CYB561D1, DAP3, DDI2, DDX42, DENND4B, DOLPP1, DPF2, DRAP1, DYRK1A, EPM2AIP1, FBLN7, FBXO32, FBXO41, GAN, GET3, GJC2, H2BC18, HAUS3, HELZ, HMGN2, HNRNPAB, HNRNPF, JAKMIP2, KANK2, KAT5, KCND3, KCTD7, KIAA1143, LTBP3, MAN1A2, MAPK11, MBD6, N4BP2L2, NEUROD2, NR2F2, NT5M, OXSR1, PCBP1, PCP4, PCYT2, PDCD6, PER1, PGAM5, PHF2, PKIA, PPP1R8, PPTC7, PRPSAP1, PSME3IP1, PTCH1, PYCR1, RALGDS, RANBP17, RBPJ, RXFP1, SACM1L, SCN8A, SETD2, SF1, SGCB, SHOC1, SHTN1, SIPA1L1, SLC25A6, SLIT1, SLITRK5, SMAD2, SMIM15, SMOC1, SP1, SP3, SPACA6, SVOP, SYNJ1, TANC2, TBC1D10B, TET2, THAP2, TMEM151B, TMEM161B, TMEM170B, TNKS, TOX, TRIM27, VXN, WIF1, ZBTB4, ZBTB44, ZBTB6, ZKSCAN5, ZMAT4, ZNF121, ZNF285, ZNF30, ZNF32, ZNF33A, ZNF442, ZNF513, ZNF518A, ZNF528, ZNF607, ZNF641, ZNF708, ZNRF3

Column: aau4139_Table_S1.xlsx-Sheet1-Unnamed_78
Caption: Table S1
Genes (111): ADAMTSL2, ADARB2, AP3S1, ARHGEF37, ATG7, AXIN2, BBS5, BMERB1, BORCS8, C3orf38, C3orf80, CFAP418, CHCHD7, CHUK, CTDSP2, DACT3, DCTN5, DENND1B, DLAT, DLC1, DLGAP1, DNAJC24, DYNC1H1, DYNLL2, DZIP3, E2F6, EXOC3, FADS6, FCHO2, FOXN2, FRMD5, GALNT11, GPAA1, GPT, HECTD4, HELZ, HEXA, HMGB2, HSP90B1, HTR1F, ITGA9, ITPKA, JUN, LRRC3B, LYNX1, MIB2, MRPL20, NACAD, NBEA, NCSTN, NEURL4, NSG1, PACS2, PDE4DIP, PELI1, PER1, PGRMC2, PIP5K1C, PKIG, PLEKHM3, PLPP7, PLXNB2, POU3F3, PPARA, PPID, PPP4R2, PSD3, PSME3IP1, RAPH1, RBM12B, RESF1, RIN1, RNF5, SCAND3, SENP2, SF3B5, SH3BP5L, SLC16A7, SLC36A4, SMIM29, SMIM45, SOCS6, SOWAHA, SPTSSB, SPTY2D1, SRC, STK38L, STRBP, SYT3, TBL1XR1, TCAIM, TCF4, THAP2, TPRN, TRAPPC9, USP39, VCF2, VDAC1, WIPF2, WIPI2, ZCCHC18, ZFP91, ZHX3, ZNF12, ZNF565, ZNF573, ZNF608, ZNF623, ZNF766, ZNF81, ZNF84

Column: aau4139_Table_S1.xlsx-Sheet1-Unnamed_80
Caption: Table S1
Genes (101): A2M, ADARB1, AKAP5, AKTIP, AMER2, AMN1, ANKRD11, API5, ARAP1, ARHGDIG, ARNT2, BCAP31, BRWD3, CCDC14, CFAP91, CHST2, CLSTN1, CNBP, CNP, COX14, CTDSP2, DDIT3, DENND4A, DENND5A, DSCAM, ERICH3, FAM228B, FAM81A, FASTKD5, FBXO17, GANC, GATAD1, GNG7, GRK2, H2AC6, HDAC3, HSPB3, INSYN1, IPO9, IWS1, KBTBD2, KCNH8, KCNIP1, MAN2A2, MAP2K1, MRPL16, MYADM, NAXE, NDUFB1, NDUFV1, NELFB, NHSL2, NPM1, PCMTD2, PHLDA3, PKDCC, PLEKHM3, PRPF4, PSMD12, PTGR3, RABL6, RAD23A, RIMOC1, RNF25, S100A6, SAMD5, SELENOT, SEPTIN9, SETD7, SGSH, SLC39A13, SP3, SPTSSA, STMN3, STX18, SZT2, TAF13, TCP1, TEAD1, TECPR2, TMEM167B, TNKS, TRIM33, TRMT9B, TSHZ1, TSPAN3, TSSC4, UBE2Z, YPEL2, ZBTB10, ZBTB18, ZBTB5, ZDHHC9, ZEB2, ZNF592, ZNF596, ZNF749, ZNF768, ZNF791, ZNF808, ZNF836

Column: aau4139_Table_S1.xlsx-Sheet1-Unnamed_82
Caption: Table S1
Genes (98): ADAMTSL1, ARL10, BCAP31, C2orf68, CAVIN1, CCNL2, CHAMP1, CHD3, CHD9, CHM, CIMAP3, CMTM4, COG1, COG8, CTNND1, CTXN3, CYC1, EHMT2, FAM53B, FMNL1, GATD1, GPR19, GRPEL2, GSPT2, GSTM2, H2BC12, HDHD2, HEXIM1, IGIP, IGSF1, IQCJ, JAKMIP2, KCMF1, KCND2, KCNK3, KCTD18, KREMEN1, LILRB4, LINGO2, LOXHD1, LUZP1, MAGEF1, MCRIP1, METTL15, MEX3C, MIGA1, MRPS6, MSX1, NCKAP5, NDUFV1, NLGN1, NPM1, NWD2, ORAI2, PARM1, PER1, PMF1, PTCH1, PTER, PTP4A2, PTP4A3, RALB, RELN, RNF150, RPL14, RPN1, S1PR5, SACM1L, SEC31A, SEMA6B, SERTAD2, SHISA7, SKIDA1, SMC5, SOWAHA, TAPT1, TEAD1, TFDP1, TMEM120A, TMEM41A, TOP1, TOX, TP53I11, TRIM13, UBTD2, UTP11, VAMP2, WDR73, ZBTB4, ZCCHC17, ZNF138, ZNF281, ZNF420, ZNF519, ZNF561, ZNF699, ZNF805, ZNF84

Column: aau4139_Table_S1.xlsx-Sheet1-Unnamed_84
Caption: Table S1
Genes (92): AGRN, ARHGAP39, ATF6B, ATP6V0C, B3GNT5, BCAP31, C19orf81, CDC42BPB, CENATAC, CFAP36, CHD7, CMTR2, COL27A1, CTNND1, DDX23, EVL, FAT4, FNIP1, GADD45GIP1, GPX3, H1-10, IARS1, IQCK, KANSL2, KBTBD2, KCNH7, KCTD6, KIAA0232, KIFBP, KLF13, LCOR, LDB2, LIN9, MBD5, MBP, MECP2, MOSMO, MZT1, NDUFB1, OST4, P4HTM, PAQR3, PCBD1, PCCA, PCDHGC3, PCLO, PDIK1L, PEA15, PGBD5, PIK3CD, PKIG, PLEKHM3, PPIH, PTMA, PURG, R3HDM2, RHBDD1, RIN1, RXRA, SFI1, SLC16A14, SLC18A2, SLC35A1, SMU1, SOCS4, STIM1, SUPT5H, THOP1, TLCD5, TMEM130, TOB2, TPCN1, TSHZ2, TSPYL1, USP32, USP7, VPS72, XPOT, ZBTB33, ZBTB44, ZNF225, ZNF248, ZNF250, ZNF254, ZNF260, ZNF43, ZNF486, ZNF570, ZNF624, ZNF736, ZNF804B, ZNF853

Column: aau4139_Table_S1.xlsx-Sheet1-Unnamed_86
Caption: Table S1
Genes (85): ADAM9, ALDH7A1, ALG14, ANKLE2, ASB8, BORCS8, CCBE1, CCDC14, CHP1, CUX1, CXXC4, CYS1, CYYR1, DDX42, DPF3, DTX3, ENTPD5, FAM20C, FAM217B, FRRS1L, GABRA5, GASK1B, GET3, GFM2, GPR158, GPRIN1, GRIK1, HECTD4, IFFO2, KIAA1671, KRTCAP2, LCOR, LRFN4, LRRC8B, MAFG, MAP3K2, MARCHF5, MARCKSL1, NBEA, NCOR2, NIPSNAP1, NOL4L, NRBP2, NRIP1, OGA, PCBP2, PCDHGB6, PDE7B, PDZD8, PLEKHM3, POMK, PPME1, PPP1R3E, PRKN, PTP4A2, RASA3, RBM10, RYR2, SATB1, SHISA6, SHISA9, SHPRH, SLC9A6, SMIM29, SND1, SNRPC, STAT5B, TLE1, TMED3, TMEM167A, TMEM201, TOR1AIP1, TRAK1, XRCC6, YJEFN3, ZHX2, ZKSCAN8, ZNF24, ZNF420, ZNF540, ZNF606, ZNF74, ZNF844, ZNF853, ZSCAN30

Column: aau4139_Table_S1.xlsx-Sheet1-Unnamed_88
Caption: Table S1
Genes (75): AAMP, ABCB8, ADA, ADH1B, AFAP1, ALDH1A3, B3GALT1, BLCAP, CRIP2, CRPPA, CXXC5, CYB561D1, DOK6, EEF1A1, EHMT2, FOXN2, FRRS1L, GADD45GIP1, GDI1, GNG2, GRM3, GTF2E2, HELZ, HMGB1, HNRNPAB, HSD11B1L, IMPDH2, JAKMIP2, KIAA1143, KIAA1586, LYNX1, MAP6D1, MARCHF6, MEX3C, MYADM, NOC2L, NUDT21, OXSR1, PA2G4, PDE3A, POMK, RMND5A, RPL36A, RTL1, RUNDC1, SCAI, SETD3, SIRPA, SLC61A1, SMURF1, TAFA1, TCEAL3, TMEM178B, TMEM200C, TMT1A, TMTC2, TRAPPC4, TSC22D4, TSN, UBE2V2, UQCRH, VPS52, WDR73, XKR4, YOD1, ZBTB14, ZBTB20, ZBTB21, ZBTB38, ZBTB5, ZHX1, ZNF26, ZNF546, ZNF791, ZNF879

Column: aau4139_Table_S1.xlsx-Sheet1-Unnamed_90
Caption: Table S1
Genes (69): ACSS1, ANGPTL4, ARMC3, ATP5MF, ATXN1L, C6orf136, CD2BP2, CHD3, CHM, CMTR2, CREB3L2, CTBP1, DNAJC19, EOLA1, FBXO45, FDX2, FOXJ3, GNG2, HHIPL1, HS3ST4, IPO7, LAGE3, LMTK1, LNP1, LSM1, MACIR, MAFK, MAP3K11, MPHOSPH8, MT1X, NET1, NF1, NONO, OSBP2, PAFAH1B2, PGAM5, PHYHIP, PSMA1, RPL4, RPN1, RPRML, RTL5, SDAD1, SLC35F1, SP3, SPTY2D1, SRGAP1, STYX, TAX1BP3, TBK1, TBKBP1, TMEM43, TOMM20, TRIM13, TRMT9B, TSHZ1, TUG1, TXNRD1, UQCRFS1, USP51, ZBTB34, ZBTB38, ZFP91, ZMAT3, ZNF160, ZNF345, ZNF536, ZNF708, ZNF875

Column: aau4139_Table_S1.xlsx-Sheet1-Unnamed_92
Caption: Table S1
Genes (61): ADCY6, AGFG1, AQP1, B4GALNT4, C2CD4C, CDC42SE1, CEBPD, CEP97, CNTNAP2, CRIP2, DCC, DDRGK1, DHX36, DTX3, ECI1, ELOVL6, FAF1, FGF13, GSTA4, H2BC21, HMGB2, JAKMIP2, KCNS2, KLHL15, LSM14A, LYNX1, MAP6D1, MDM4, MYT1L, NOP9, NPIPA1, PDCD6, PDGFA, PI4KA, PLPP5, PPM1D, PRELID1, PRR14L, RALGAPA2, RNF103, RNF41, SHISA4, SLC6A17, SOCS4, SVOP, TCEAL3, TCTN1, TECPR1, TEX264, TMEM170B, TOB2, VAMP2, ZBTB44, ZHX3, ZNF234, ZNF322, ZNF35, ZNF571, ZNF609, ZNF830, ZNF845

Column: aau4139_Table_S1.xlsx-Sheet1-Unnamed_94
Caption: Table S1
Genes (54): APOO, ARID5A, ASB13, CAP1, CBX6, CFAP52, CNBP, COA5, CSNK2B, DCC, DCUN1D3, DENND5A, DNAH14, DPYD, EIF1AD, ERBB4, ERI2, FOXO4, GPR19, H2BC4, HMGN1, INPP5F, IP6K3, KCMF1, LSM14A, MCRIP1, MTSS1, NCKIPSD, NME6, NR1D2, NR2F2, NSD3, NUP62, PIK3R4, PIRT, POU6F1, PSMC3, RALGAPB, RPS6KA3, SLC35E3, SPTSSB, TPPP, TYW1, UBAP1, WBP1, ZBTB14, ZBTB38, ZBTB44, ZDBF2, ZNF322, ZNF483, ZNF627, ZNF879, ZSCAN26

Column: aau4139_Table_S1.xlsx-Sheet1-Unnamed_96
Caption: Table S1
Genes (49): ARC, ARFIP2, ASPDH, C1D, C6orf120, CHST6, COL14A1, CSRNP3, EME2, ERBB4, GPANK1, HLA-E, IBA57, LCOR, MALT1, NF2, P2RY13, PABIR1, PDP1, PIK3CD, PLXNB3, PMPCA, PRKAR1B, PSMD2, RIMOC1, RIOX2, RPL36A, RTL6, SAMD4B, SLC61A1, STMN3, TAF5, TEF, TFDP1, THAP2, TLCD5, TMEM256, TPCN1, TPP1, TRIQK, TSPYL2, TUFM, UBE2N, USP51, YPEL2, ZBTB22, ZBTB38, ZNF398, ZNF43

Column: aau4139_Table_S1.xlsx-Sheet1-Unnamed_98
Caption: Table S1
Genes (48): C5orf24, C6orf120, CCDC14, CERS1, DENND11, DISP1, DLG4, DNHD1, FAM53B, FIS1, FITM2, FOXO4, HELZ, HNRNPUL2, HTT, LDB1, LSM1, LSM14A, METTL6, MLLT11, MRPL57, NDUFV1, NNMT, PIP5K1C, PPP1CC, PTPN11, R3HDM2, RGMB, RYR3, SBK1, SDHD, SLIT3, SYT12, TCEA1, TOX, TRAPPC9, TRIM13, UNC13B, VKORC1, ZBTB22, ZBTB33, ZC3H6, ZDHHC23, ZNF420, ZNF432, ZNF555, ZNF678, ZNF721

Column: aau4139_Table_S1.xlsx-Sheet1-Unnamed_100
Caption: Table S1
Genes (45): ADAMTSL2, ARHGDIG, BCAP31, CD34, CDC42BPB, CUX1, DBNDD2, ECSCR, EWSR1, FADS3, FAM169A, FAM228B, FNBP1, FRRS1L, GPRIN1, HR, KBTBD3, KCMF1, KCNJ11, LIN54, LSM14A, MEX3B, MRPS22, PEX26, PFDN6, RALYL, RNF182, RNF187, RPL37A, SBF2, SP1, STK38L, TCIM, TMEM17, TMEM237, TTLL3, UBL5, VEGFB, YIPF6, YPEL2, ZFTRAF1, ZNF248, ZNF383, ZNF395, ZNF771

Column: aau4139_Table_S1.xlsx-Sheet1-Unnamed_102
Caption: Table S1
Genes (39): ACTG1, ADAR, AIDA, ASB8, CD2BP2, CEP57L1, CIBAR1, CIPC, CXXC5, DEAF1, FAM131A, GPANK1, HIGD1A, HNRNPUL2, KIF19, LCOR, LRRC10B, LSM14A, NELFB, NPTXR, PABIR1, PPP1R3E, RBMXL1, RORB, SALL3, SCN9A, SGMS1, SLITRK2, SMAD2, SMIM15, SRGAP1, STT3A, TALDO1, TCF4, UBE2L3, WBP1, ZBTB22, ZNF518A, ZNF789

Column: aau4139_Table_S1.xlsx-Sheet1-Unnamed_104
Caption: Table S1
Genes (35): ARL10, CALCOCO2, CCDC43, EID1, ERVMER34-1, FMN1, HMGN2, HNRNPAB, KLF13, LIN54, LRRC8B, MCRIP1, OST4, PA2G4, PCDHGA3, PCLO, PEG10, PGAM5, POLR3C, SH2B1, SOWAHA, STUM, TCF4, THAP7, TMEM167A, TRIM46, UBE2QL1, WSB2, XRCC6, ZBTB2, ZBTB6, ZFP1, ZKSCAN8, ZNF567, ZNF594

Column: aau4139_Table_S1.xlsx-Sheet1-Unnamed_106
Caption: Table S1
Genes (29): ACBD4, B4GALNT4, C2orf72, CHST1, COPS4, DENND1B, GJC2, GPRASP1, KIF5B, LAGE3, LCOR, LRIG2, MRPL33, NHLRC2, NUDT14, PCSK1, PEG10, RNF25, TMEM107, TMEM151B, TMSB4X, TRMT9B, ZBTB14, ZBTB21, ZBTB22, ZNF565, ZNF566, ZNF74, ZNF749

Column: aau4139_Table_S1.xlsx-Sheet1-Unnamed_108
Caption: Table S1
Genes (27): C1QTNF1, CES4A, CHML, COL24A1, COPS8, DIPK1C, IP6K1, KLHL32, MRFAP1, NEURL1B, NME1, PDE2A, POU3F3, RBM10, REPIN1, RTL1, STYX, TMCO1, TMEM235, TRIM27, VPS37D, XPOT, ZDHHC20, ZNF566, ZNF569, ZNF624, ZNF844

Column: aau4139_Table_S1.xlsx-Sheet1-Unnamed_110
Caption: Table S1
Genes (21): ANKLE2, APOD, C14orf132, FAM169A, GAN, H2AC21, HAX1, IFITM10, JAG2, N4BP2L2, PHLDA3, PPP1R14B, SDHD, SLC25A22, SOX11, TMEM121B, TMEM141, ZKSCAN5, ZNF383, ZNF546, ZNF623

Column: aau4139_Table_S1.xlsx-Sheet1-Unnamed_112
Caption: Table S1
Genes (18): AP1G2, ARID2, CCDC184, ILF2, KNTC1, LCOR, NDUFA6, NR2C2, PACS2, RNPC3, SHISA7, SLC26A11, SLC30A10, SUPT4H1, TMEM170B, TOMM20, VKORC1L1, ZNF700

Column: aau4139_Table_S1.xlsx-Sheet1-Unnamed_114
Caption: Table S1
Genes (19): AMER3, BLOC1S4, CIAO1, GRIN2A, KPNA5, LYNX1, MCTS1, MPPED1, MRPL40, PPP1CC, RAB40C, RAD51AP2, RPL4, TUG1, ZFP62, ZNF254, ZNF398, ZNF700, ZNF766

Column: aau4139_Table_S1.xlsx-Sheet1-Unnamed_116
Caption: Table S1
Genes (17): AP1S2, CRACDL, DRAP1, FAM53B, LSM14A, MBP, RALGAPA2, RETREG2, SULT1C4, TMEM178B, TOPORS, TSPYL2, XRCC6, ZBTB44, ZNF420, ZNF565, ZNF583

Column: aau4139_Table_S1.xlsx-Sheet1-Unnamed_118
Caption: Table S1
Genes (16): BTBD9, CETN2, CYS1, HSD17B11, IL1RAP, MYL6B, NEU4, PTPN1, SLC35B4, SSNA1, TMEM141, TOPORS, ZNF138, ZNF780A, ZNF841, ZXDB

Column: aau4139_Table_S1.xlsx-Sheet1-Unnamed_120
Caption: Table S1
Genes (14): ARHGAP39, ERO1A, FAM89B, KRT5, MMP17, NYNRIN, RBM14, SIPA1L1, TNFRSF25, ZNF248, ZNF441, ZNF461, ZNF607, ZNF845

Column: aau4139_Table_S1.xlsx-Sheet1-Unnamed_122
Caption: Table S1
Genes (12): DCAF12, DNAJC9, GDI1, IFITM10, KIFBP, MACO1, MAF1, MICU3, MRTFB, PNMA2, ZNF461, ZNF485

Column: aau4139_Table_S1.xlsx-Sheet1-Unnamed_124
Caption: Table S1
Genes (9): CARNMT1, INSYN1, PEX26, RBM12, RNF41, RNF5, UBE2J1, ZDBF2, ZNF347

Column: aau4139_Table_S1.xlsx-Sheet1-Unnamed_126
Caption: Table S1
Genes (8): KBTBD3, PSMB4, SDHD, TRAPPC2, TRIM27, ZNF121, ZNF316, ZNF879

Column: aau4139_Table_S1.xlsx-Sheet1-Unnamed_128
Caption: Table S1
Genes (7): ATP6V0C, COL27A1, DIO2, NRAS, SQSTM1, ZNF512, ZNF84

Column: aau4139_Table_S1.xlsx-Sheet1-Unnamed_130
Caption: Table S1
Genes (5): DNAH17, SANBR, ZNF253, ZNF273, ZNF480

Column: aau4139_Table_S1.xlsx-Sheet1-Unnamed_134
Caption: Table S1
Genes (6): DYNLL2, MYL6B, PLCXD2, SELENOT, VCP, ZNF850
